Paper: PMC10818064 (part 1 of 3)
Source: Rummagene, which extracts columns of genes from supplementary tables. Genes are given as human symbols even where the study used another organism, and not in the table's order.

Column: JCB_202305087_TableS1.xlsx-CLPB_KO_Proteomics-Gene_names
Genes (675): FDX2, PYCR1, GPX1, COQ8B, OMA1, HK1, BAX, YME1L1, TOMM40, RMND1, GRHPR, COX7A2, MCCC2, ARL2, COQ9, NDUFS5, STX17, MRPL15, TOP1, MRPL17, MARS2, L2HGDH, COA3, MRRF, IDH3A, ACADM, EARS2, MTCH1, FDX1, MRPL18, NDUFA13, MRPS15, FASN, HSCB, GCDH, ETFDH, CISD1, GCAT, NDUFAB1, SDHA, NFU1, MDH2, SMDT1, COA4, MRPL14, RMDN3, ME2, MGST3, MRPS22, GRSF1, TOMM70, TTC19, LONP1, SQOR, NUDT5, MRPS24, TFAM, DNM1L, ISOC2, TIMM8B, MARCHF2, GUK1, ACSL1, ELAC2, PTGES2, GLRX5, FTH1, SLC25A13, DNAJC11, MRPL37, KARS1, VDAC2, TIMM17A, MACROD1, SUCLG2, MRPL2, MRPL12, ENDOG, MICOS13, NDUFC2, PUS1, TOMM22, PABPN1, COQ5, MTERF3, IVD, SLC25A22, HSPD1, MRPL38, TIMM13, ARG2, PGAM5, TIMM8A, SLC25A19, RAB7A, NDUFS8, MTHFD1L, PPIF, COX15, TIMM29, SLC25A32, GATC, OCIAD2, NDUFA9, HSD17B4, BCS1L, MRPL57, CLPX, NLRX1, TRMU, RDH13, PREPL, RPUSD3, PDHB, VPS13A, NSUN4, BLOC1S1, KYAT3, NAXE, HADHB, MRPS21, MRPS18B, CLPB, SLC25A24, ACAD11, PHB2, YBEY, POLRMT, NDUFAF6, ATPAF1, SLC25A10, MTFP1, APEX1, PPA2, TXN2, OAT, TUFM, OXCT1, MFN2, SCO1, DARS2, NDUFAF3, NDUFA12, HADH, VAPB, TMEM126A, MRPS30, PEX11B, CANX, MRPL47, BCKDHB, PRDX3, IDI1, ECI1, MRPL49, GLOD4, ATP5MG, CARS2, IDH3B, MRPL16, DAP3, PAICS, HAGH, MRPS7, FECH, COMT, AKAP1, NDUFA6, COA6, NDUFA11, MT-ND1, NDUFS1, GLDC, GOT2, ABCB10, RDH11, SLC25A6, TIMM21, PMPCB, MTFR1, ATP5ME, SLC25A5, SARM1, MCCC1, UQCC3, AK3, DUT, PDF, MFN1, OPA3, THNSL1, HSDL1, NME3, COX5B, MRPL13, LYRM2, NDUFA2, FAM162A, MMUT, TXNRD2, TACO1, MRPL22, FOXRED1, ACACA, SIRT5, COX6B1, PRORP, NUDT19, METTL15, UQCRH, PNPT1, GLS, ABCB7, TFB2M, PRDX6, ETFA, PTCD3, TBC1D15, AKR7A2, AARS2, MDH1, DLAT, MRPL40, NME4, ISCA1, COA7, AIFM1, SLIRP, XPNPEP3, COX4I1, SHMT2, TEFM, TFB1M, EXD2, COX7A2L, PARS2, DHX30, NDUFS3, CPOX, TMEM11, SDHC, ALDH4A1, MRM3, FASTKD2, MRPL28, GRPEL2, TKT, RAB11FIP5, MRPL41, QTRT1, PMPCA, FH, DNAJC19, TRIAP1, COQ8A, SOD2, MPST, LRPPRC, MRPL54, MARCHF1, MRPS2, UNG, SUPV3L1, GOLPH3, COQ6, MSRB2, COA1, MPC2, CKMT1A, HSD17B10, MRPL9, IDH3G, NSUN2, MRPL35, ABCD3, GATB, GTPBP3, SARS2, UQCC2, MALSU1, OCIAD1, NDUFA10, SLC25A1, NDUFB7, PCCB, ATP5MJ, SAMM50, MRPL53, NDUFB5, DHRS4, PDE12, CHCHD3, SUCLA2, SPG7, ACSF2, NDUFV2, ACAD9, NDUFAF1, CYB5B, SFXN4, HTRA2, IMMT, COX6C, SLC30A9, C1QBP, PDHA1, PARK7, TDRKH, MRPL11, FDXR, TIMM9, ATP5F1A, MRPL52, MT-CO1, LDHB, HDHD5, PDP1, HSPA9, PPOX, PDPR, SAR1A, BCL2L13, MTIF2, VARS2, MRPS27, TOMM20, COX11, MRPS31, MRPL33, NDUFAF2, PRDX5, ACSS1, DLD, ALDH2, DDX28, IDH2, RHOT1, TIMMDC1, MTPAP, DMAC1, MRPS10, IBA57, HINT2, ARMCX3, SFXN1, NDUFA3, GSR, ALDH1B1, YRDC, TMX1, WARS2, KIF5B, OGDH, AFG3L2, MRPL51, SDHB, ABHD10, MICU2, UQCC1, HDHD3, FAHD1, HSD17B8, ATIC, SLC25A12, CPT2, ALDH3A2, BCKDK, BCAT2, KGD4, SLC25A21, MGME1, OPA1, MRPL58, HINT1, DLST, TMEM65, NDUFA5, UQCRQ, FASTKD5, NDUFB11, AGPAT5, MAVS, VDAC3, MTHFD2, ATP5F1D, AASS, MRPL20, TIMM44, ATP5PF, TXNRD1, NADK2, ATP5MF, MRPL46, SYNJ2BP, FXN, TOMM34, DBT, BCKDHA, PRKCD, SOD1, ACOT9, NDUFS2, STAT3, MRPL42, MRPS25, APOO, HSDL2, HAX1, ETFB, MARCHF5, BAK1, DNAJA3, LYRM4, NDUFB4, MRPL23, MRPS12, ARMCX2, NDUFA8, PTGR3, MRPL3, METTL17, LETMD1, SLC25A4, COX19, HIBCH, UQCR10, APOOL, NOA1, NDUFAF7, MRPS34, MRPS17, SMIM20, MRPL4, MRPL48, GPI, PISD, HINT3, FKBP8, MRPL39, TMBIM6, PRDX2, MRPS11, DTYMK, PKM, YARS2, SLC25A11, MUL1, MRPL55, RAB35, BPHL, POLDIP2, NDUFV3, NAPG, NDUFAF4, LACTB, MRPS14, ECI2, RMDN1, PPP1CC, SLC25A15, HADHA, GPT2, LYRM7, MIPEP, C8orf82, MRPS35, TRAP1, MRPL44, FIS1, MTX3, TST, GCSH, NDUFB1, MRPS18A, HTATIP2, CCDC51, MRPS23, MYO19, GFM2, MT-ND4, TSFM, DIABLO, ACOT7, COX6A1, MRPS6, ECH1, MRPL24, CHCHD6, AUH, GADD45GIP1, DHTKD1, ETHE1, ABCB6, HIBADH, MTX2, GAPDH, PTRH2, SFXN2, HCCS, GSTK1, NDUFB9, AGK, GTPBP10, PRXL2A, ACAT1, NDUFB8, ATP5F1C, MRPL19, COX5A, UQCRC2, ACADSB, NDUFB6, PDK3, ATAD3A, PRDX4, CS, UQCRB, ATP5PB, TMEM205, NIPSNAP1, NDUFV1, NIPSNAP3A, PYCR2, MMAB, MRPS28, AK2, LACTB2, TIMM50, ARMC1, NDUFS4, NARS2, SPTLC2, LIG3, ATAD3B, MRPL27, ALDH9A1, ALDH18A1, IDE, ACAA1, IARS2, HSPE1, UQCRC1, TRUB2, GSTO1, GDAP1, LETM1, ABHD11, FKBP10, QRSL1, MRPL43, GUF1, HARS2, COQ3, SDHD, ABAT, ACLY, TWNK, GRPEL1, VWA8, COA5, PDHX, PCCA, CISD2, STOML2, CHCHD4, MCAT, ACO2, NUBPL, ALDH6A1, CLPP, PC, PITRM1, NFS1, NDUFB10, ACSF3, CDK5RAP1, CMC2, ACADVL, LARS2, ERAL1, RTN4IP1, DHODH, FASTKD4, MRPL10, NDUFS6, MT-ATP8, PTCD1, CYB5R3, FLAD1, TRMT10C, MRPL50, GFER, CYCS, SDHAF3, PDK2, PAK4, ALDH7A1, DCAKD, RDH14, PCK2, ACAA2, MRPS16, MRPL1, RCC1L, MIX23, BOLA3, SCO2, NDUFB3, GPD2, MTFR1L, GPAM, PFAS, MCU, TPI1, MTX1, AK4, MRS2, RIDA, VPS13C, CRYZ, CMC1, ATP5PD, MRPL21, NIPSNAP2, SUCLG1, MTCH2, CAT, GFM1, NNT, TMEM70, HEBP1, MRPS9, NUDT9, RAB5C, RHOT2, ATP5PO, ECHS1, VDAC1, GHITM, ARMC10, BID, NDUFS7, RARS2, SND1, LYPLA1, SLC25A3, ATP5F1B, ISCU, ACOT13, POLG, TAMM41, NIF3L1, OXA1L, MRPS5, MT-CO2, TARS2, MFF, NLN, DCXR, MICU1, TRNT1, TIMCC, MRPL32, ECHDC1, PDK1, ALDH5A1, SCP2, NT5DC2, LAP3, CHCHD5, ATAD1, ECSIT, PHB1, SSBP1, ACSL4

Column: JCB_202305087_TableS1.xlsx-STOML2_KO_Proteomics-Gene_names
Genes (719): TFAM, BCS1L, SPRYD4, MARCHF2, CMC4, ABCD3, HAGH, SLC25A4, GPD2, TOP1, ACACA, COX17, NDUFAF3, COX7A2, NDUFA3, PISD, EARS2, MRPL46, GCDH, FH, PHB1, VWA8, NLN, PYCR2, MMAB, RCC1L, NDUFAF4, GCSH, MRPL11, UQCC2, SUCLG1, XPNPEP3, ATP5MJ, MTFR1L, PMPCB, TMEM126A, AGPAT5, RBFA, TFB2M, GAPDH, MMUT, GCAT, NOA1, THEM4, RMND1, PUS1, YRDC, RARS2, COA3, VDAC1, PDHA1, APOOL, MRPL55, MTRF1, COQ5, FTH1, COX4I1, AUH, COQ8A, PLPBP, MT-CO2, MRPL58, MIX23, RAB35, CPOX, SPG7, SHMT2, PNKD, MRPL38, MARS2, TOMM20, SARS2, MIPEP, IDH3B, DCAKD, APEX1, TIMCC, DNAJC19, LYRM7, DMAC2, COA5, PXMP2, COA1, HDHD5, ATP5IF1, CCDC51, AFG3L2, MRPL51, PEX11B, NNT, CRAT, NDUFA8, ACAD9, TMEM65, MRPS6, SFXN3, GLDC, MT-ND1, NLRX1, SLC25A30, NDUFB7, CMC2, PCK2, NAXE, ISOC2, MTCH1, HSPD1, NDUFA12, YARS2, NDUFB10, COQ9, RMDN3, COX19, SDHAF2, ATP5PD, COA6, ABCB6, GRHPR, MRPL23, SCO1, USP30, LACTB, FOXRED1, MT-ND4, NT5DC3, MRPL10, HAX1, MRPS31, MCU, MFN1, PRKCD, NDUFA5, BAX, CANX, GFM1, ATAD1, SCO2, MRPL4, ACSF3, PHB2, PDHX, SPTLC2, METTL15, MTX1, UQCC4, OXCT1, QTRT1, NUDT19, SFXN1, CLPP, MCAT, TXN2, GTPBP10, CISD2, ACSS3, LRPPRC, GTPBP6, PRDX3, CHCHD3, MLYCD, THNSL1, LAP3, PITRM1, PPP2R2A, OCIAD1, ALDH1B1, LYPLA1, PTRH2, BAK1, AASS, APOO, SFXN4, TIMM8A, HINT1, FASN, MTIF3, CISD1, MGST1, MRPL40, NIPSNAP3A, RHOT1, HSD17B10, ACO2, CHCHD4, NME4, UQCC1, GHITM, SCP2, ABHD10, LETM1, DDX28, FECH, KGD4, GSTK1, TMEM70, HINT3, RDH13, ACADM, ACSF2, RAB5C, RPUSD4, LIG3, GPI, PAICS, VDAC2, ACP6, MALSU1, DTYMK, HSD17B4, SLC25A3, ATPAF2, MTPAP, COX6C, SLC25A1, CHDH, MRPS24, NDUFAB1, LONP1, TSFM, GOLPH3, NFU1, ARMC10, GTPBP3, NDUFS6, OXA1L, NDUFAF6, SDHAF4, DUT, ATPAF1, MRPS33, NDUFV1, FXN, PDK3, TFB1M, CBR4, CYB5B, MRPL13, MTX2, MRPS35, AK4, HTATIP2, SLIRP, SLC25A19, NDUFS5, TEFM, SPR, MPV17, SOD2, ETFA, MRPL47, RDH11, ISCA2, CHCHD6, AKAP1, SND1, TMEM177, ALDH2, ACSL1, COX5A, ATAD3A, MT-CO3, PNPT1, HK1, ACOT9, LACTB2, SUCLG2, GSTO1, SLC25A15, ACSS1, MGME1, FDX1, DHX30, TIMM13, MAOA, HSCB, HTRA2, PDHB, RPUSD3, NADK2, MRPS25, IDH2, SDR39U1, PFAS, TOMM22, MRPS12, RDH14, MRPL9, COX6B1, ATP5MG, MTX3, PGAM5, COX15, MRPL48, TIMM21, MTFP1, AARS2, MRPL21, ATP5PF, MRPS10, MRPL28, FLAD1, PRDX6, FDXR, ETFDH, KYAT3, NUDT9, PCCA, SARM1, MIEF1, TIMM10, ALDH6A1, PPA2, MRPS18C, ATP5PB, ABHD11, MRPL15, EXOG, GUF1, MRPS21, PRDX5, MTIF2, C8orf82, IDI1, DLD, NT5DC2, MTHFD2, GRPEL2, SLC25A10, VPS13A, SLC30A9, SAMM50, MRPL2, WARS2, MRPL42, NDUFB2, PYCR1, SSBP1, IDE, FARS2, TOMM5, HADHB, NDUFA10, TSPO, OGDH, TXNRD2, MRPS18A, ME2, SLC25A13, EXD2, MRPL27, TUFM, MRPS7, SLC25A6, TRMT10C, PAK4, TKT, MUL1, HARS2, SLC25A24, MACROD1, MICU1, FASTKD1, TIMM17B, OSGEPL1, MRPL57, ALDH7A1, PTCD1, DHTKD1, ATP5F1D, LARS2, MRPL34, SLC25A12, SYNJ2BP, MRPL44, ACOT13, MPC1, MAVS, MRPS26, AK2, MTRFR, ECI2, MRPS22, MT-ND5, FKBP10, COQ6, UQCRC2, MRPL3, GFM2, CYB5R3, AIFM1, SAR1A, ALDH18A1, RHOT2, DIABLO, NDUFC2, DGLUCY, NARS2, DAP3, BPHL, HADHA, ETFB, SDHAF1, ACADS, HEBP1, SUCLA2, ABCB8, MRPS28, FAHD1, ARL2, NDUFA9, NDUFAF1, NDUFA6, ATAD3B, MRPL35, NIPSNAP1, MRPL24, NDUFA11, MRPL14, NDUFA2, MRPL37, MRPS30, RTN4IP1, PPOX, UQCRC1, TAMM41, MRRF, HSDL1, TRMU, NDUFB1, DNAJA3, MRPS9, ACAT1, GSR, DBI, HIBADH, GLRX5, MRPL32, COQ7, MCCC2, PMPCA, DHODH, NDUFS4, NDUFA7, HADH, ALDH4A1, NUBPL, VDAC3, CARS2, NDUFA13, COA4, TIMM50, DLAT, MCUB, NDUFS1, CKMT1A, ACSL4, HINT2, MARCHF1, PDSS2, COXFA4, ARG2, CHCHD5, MTHFD1L, TMEM205, TST, POLRMT, MFF, SURF1, NUDT5, OPA1, HSPE1, SLC25A22, VARS2, ALDH5A1, FKBP8, C1QBP, DNAJC11, FASTKD2, PDK2, FASTKD4, RMDN1, ATP5ME, PC, FAM162A, MRPS23, MRPL43, SDHC, TRIAP1, NDUFS3, MDH2, MT-ATP8, LETMD1, IDH3G, MIMS2, ATP5MF, NDUFAF2, HIBCH, MRPS27, COQ8B, UQCRH, HSD17B8, MPST, ISCA1, NSUN4, SDHA, DHRS7B, AGK, TRNT1, NDUFS8, BCAT2, MYO19, DNM1L, MRPL50, MICU2, SLC25A25, CPT2, ECHDC1, BCKDK, PRDX2, GATB, FASTKD3, ARMC1, NDUFB11, ACLY, NME3, NDUFS2, GOT2, TIMM9, METTL8, MPC2, COA7, TOP3A, ALDH9A1, BCKDHA, NDUFS7, LDHB, MRPL22, TARS2, ACADSB, MRPL39, ECSIT, TOMM34, ALDH3A2, MRPS18B, FHIT, COX11, MRM3, DCXR, PDPR, ELAC2, SDHB, LYRM4, CYCS, IDH3A, HSDL2, MT-ATP6, MIMS1, GPT2, ECHS1, FASTKD5, ACAA2, ECI1, NDUFV2, OXNAD1, MT-CYB, BID, PNPO, METTL17, PLGRKT, GUK1, IMMT, MRPL17, BCL2L13, IVD, TIMM10B, TIMMDC1, MRPS11, MRS2, CRYZ, PRDX4, ECH1, SDHAF3, TRAP1, ACADVL, PTCD3, COQ3, NIPSNAP2, KIF5B, KARS1, ATP5PO, PTGES2, MECR, ATP5F1A, MRPS34, OAT, L2HGDH, TACO1, SNAP29, PDK1, TTC19, ABCB10, POLDIP2, NSUN2, HSPA9, NDUFB5, GRSF1, MRPL20, MCCC1, TPI1, POLG, ACAA1, PDE12, TXNRD1, HCCS, HDHD3, TIMM29, MRPS15, COX7A2L, COX20, NDUFC1, PDP1, SUPV3L1, NDUFAF7, ERAL1, LYPLAL1, PPIF, UQCRQ, YME1L1, PTPMT1, CLPX, TOMM70, NDUFB8, GPX1, MRPS17, ATP5F1B, NDUFV3, PTGR3, ATIC, COMTD1, CLPB, NDUFB4, SLC25A5, GATC, CAT, GRPEL1, ETHE1, RAB11FIP5, MT-CO1, GFER, MRPS16, OPA3, IARS2, PARK7, DARS2, PRORP, MRPL19, TOMM40, NFS1, MRPL16, MRPL1, AK3, MRPL12, POLG2, NDUFB9, FDX2, IBA57, MRPS2, DBT, MRPS5, TIMM8B, PDF, MTO1, PCCB, UQCRB, COMT, MRM1, YBEY, GLOD4, MRPL18, SQOR, STX17, AKR7A2, CS, BCKDHB, FDPS, TMX1, GADD45GIP1, ATP5F1C, MDH1, MTFR1, MRPL49, BOLA3, MFN2, MRPL41, MTCH2, ACAD11, GLS, ISCU, ABCB7, NME6, PARS2, OMA1, DMAC1, MGST3, COX18, TIMM44, TDRKH, SLC25A11, CDK5RAP1, NDUFB6, MRPS14, SOD1, OCIAD2, COX5B, MRPL53, RAB7A, DLST, MARCHF5, VAPB

Column: JCB_202305087_TableS1.xlsx-HAX1_KO_Proteomics-Gene_names
Genes (601): SCO1, MACROD1, PABPC1, COX5B, FOXRED1, PRDX2, MRM3, ACSS1, HAGH, CISD2, ARMC10, NDUFAB1, SLC25A4, RAB5C, ACACA, AK3, APOOL, ABHD10, FASTKD5, CKMT1A, COX4I1, MRPS27, ALDH9A1, ECI2, PDHB, NDUFB7, MRPS17, ACADVL, PDK1, FTH1, ATPAF1, ABCD3, MRPL42, MRPS35, PTRH2, NUBPL, MRPS15, FXN, ACAT1, XPNPEP3, MICOS13, SPG7, DLD, COASY, TOP1, TSFM, AK4, SLC25A3, CDK5RAP1, COMT, TRIAP1, GOT2, MRPL19, SFXN2, CMC1, MRPL16, RIDA, PPIF, SDHA, NAXE, TIMM17B, KARS1, MRPL10, PRDX3, MICU2, GLS, CPOX, MFF, CYB5B, ATP5PO, DHRS7B, HSDL1, NIPSNAP2, LACTB2, ATP5F1B, SLC25A6, MARCHF1, FECH, TMEM70, TUFM, MTCH1, LAP3, FH, COQ8A, GOLPH3, PPOX, PDE12, MRPL14, MRPL4, HCCS, AASS, AIFM1, FASTKD1, MPC2, VAPB, MRPL55, ECI1, ACSM3, LYRM7, HSPE1, CHCHD1, ETFA, GCDH, CHCHD3, PRDX5, MRPL11, ATP5PB, PPA2, MRPL50, MRPS18C, OGDH, PKM, NUDT19, VDAC2, COX7A2, ME2, PRORP, MRPL22, ABAT, ATP5MF, AK2, SLC25A10, TFB2M, TIMM10, NIPSNAP3A, TMEM126A, ALDH4A1, PAM16, ACADSB, SLIRP, COX6B1, VWA8, UQCR10, NNT, NDUFAF2, GSR, TIMM44, MT-CO2, HIBADH, PDK3, NADK2, ATP5ME, NDUFS7, MRPS11, ARMCX3, ATP5PD, NDUFA13, SUCLG2, PISD, MRPS6, MRPL9, MCU, ATP5MG, NDUFB4, POLRMT, CLPB, MRPL58, NDUFB1, MRPS18A, BAX, NDUFS5, MRPS22, RMDN3, TMEM177, TOMM5, NDUFAF4, ECH1, DMAC1, MTX3, SAMM50, RDH11, ISCU, YME1L1, DARS2, OAT, PHB1, GTPBP10, ATP5F1D, CISD1, C1QBP, ACOT13, BCAT2, ENDOG, TOMM40, FASN, MDH2, MRPL2, QRSL1, PRDX4, COA7, POLDIP2, CYB5R3, SARS2, IDI1, DCXR, HADHA, MIPEP, GFM1, GSTK1, PTGES2, NT5DC2, TIMMDC1, DIABLO, MRPL24, L2HGDH, MMUT, RMDN1, FKBP10, FDX1, FKBP8, NDUFB10, SLC25A19, ATAD3B, PTCD3, COA4, NDUFV3, TIMM8A, UQCRC2, APOO, YBEY, PARL, AGPAT5, EXOG, NDUFB11, CHCHD4, CPT2, SCP2, GPX1, SCO2, MRPL54, NLN, TXN2, HDHD5, FASTKD4, PCK2, DNAJC11, MRPL38, LDHB, ATP5MJ, NDUFA12, MRPL3, MRPL37, SFXN3, ABCB7, MMAB, MRPL15, AFG3L2, TMBIM6, SLC25A13, TIMM50, FAHD1, MFN2, IVD, RAB7A, FASTKD2, MTPAP, MRPS23, KGD4, ACADM, MRPL47, MRPL20, LARS2, PXMP2, MRPS31, UQCC1, MRPL12, TRNT1, IDE, GLRX5, MRPL27, PGAM5, ECSIT, TOMM70, GCAT, HK2, VARS2, GHITM, IDH3B, NDUFA9, MTFP1, GPI, PPP1CC, RPUSD3, MRPL43, OXCT1, ATP5F1C, TDRKH, OCIAD1, PDHX, MT-ND1, DAP3, TFB1M, SARM1, DHODH, IDH3G, NFU1, PARS2, HARS2, DTYMK, SQOR, DLAT, MTHFD2, RHOT1, EXD2, VPS13A, UQCRB, HSD17B4, STAT3, HINT2, SAR1B, NDUFA10, SHMT2, ALDH7A1, MRPS10, MRPL1, MRPL39, PITRM1, TMEM205, HADHB, FDXR, HSPA9, MTX1, SLC25A16, CCDC51, DCAKD, SLC25A11, CRYZ, NDUFB9, SLC25A15, TMEM65, GCSH, RDH14, HSPD1, MGME1, NDUFAF1, ATAD1, SPTLC2, ATIC, MGST3, SLC25A1, UQCRC1, COA3, NDUFAF3, GPD2, NDUFV2, BPHL, CLPX, TXNRD2, MCCC2, ATP5PF, AKAP1, ACAA2, BOLA3, NDUFB8, PTCD1, DNAJA3, TAMM41, MRPS24, MRPS18B, EARS2, PRDX6, ALDH5A1, NDUFV1, MIX23, MTX2, ARG2, WARS2, TOMM22, MRPS9, COXFA4, MT-ND5, NDUFA11, KIF5B, ERAL1, MPV17, FIS1, UQCRH, ALDH3A2, DDX28, MRPL49, TRMU, PMPCB, FAM162A, MICU1, HADH, PMPCA, CAT, MRPL34, HSD17B8, ABCB10, TST, SDHC, PRXL2A, GRSF1, MRPS30, NDUFB6, MTHFD1L, MT-ND4, ECHS1, COMTD1, ACSL4, AARS2, PYCR2, NLRX1, SUCLA2, TPI1, MPST, SND1, PC, GFM2, IARS2, BCKDK, TMX1, ACO2, COX6C, TIMM8B, PAICS, ETFB, COX5A, MRPL30, NDUFA8, MCCC1, TOMM7, SSBP1, MTCH2, GLDC, MRPL46, ACSF3, ETFDH, TEFM, PDHA1, AGK, LETMD1, TIMCC, ALDH2, MRRF, PTGR3, APEX1, DHTKD1, SLC25A5, BCL2L13, LYPLAL1, HTRA2, NFS1, MRPS7, MRPS28, PTPMT1, BCKDHB, MRPL40, AUH, NDUFS6, MRPS14, NDUFS2, NDUFA5, CYCS, HSDL2, CARS2, PNPT1, COX15, TOMM20, SDHB, MGST1, MRPL41, PARK7, TBC1D15, GATB, MRPS16, IMMT, MRPS33, LRPPRC, RTN4IP1, HK1, DLST, ACOT9, SLC25A22, COQ6, YRDC, C8orf82, MRPS26, UQCC2, BID, NDUFS4, OMA1, MT-CO1, CANX, SLC25A24, VDAC3, UQCRQ, CBR1, NSUN2, MRPL21, GRPEL1, ATP5F1A, MARCHF5, COQ8B, IDH2, RDH13, RHOT2, ELAC2, DBT, ACAD9, MFN1, MRPL33, NARS2, GPT2, MRPS25, SMDT1, NDUFA6, PUS1, TIMM29, SOD2, TARS2, OCIAD2, HIBCH, MRPL17, SUCLG1, LIG3, MRPL44, BCKDHA, ALDH6A1, COQ9, LETM1, VDAC1, MRPL28, MRPS5, TIMM9, IDH3A, TFAM, BCS1L, TRMT10C, MRPL53, NDUFS8, IBA57, BAK1, MT-ATP8, STOML2, TOMM34, MARS2, ALDH18A1, MRPL23, RAB35, PHB2, SLC25A20, MRPS34, YARS2, TIMM13, MARCHF2, GADD45GIP1, OPA1, SLC25A12, KYAT3, ACSL1, CLPP, ARMCX2, MAVS, GPAM, MRPS2, DNAJC19, TACO1, NDUFS1, NDUFA3, NME4, NDUFA2, NDUFA7, NIPSNAP1, PCCA, NDUFC2, METTL17, SFXN1, LYPLA1, COX11, SUPV3L1, ALDH1B1, THNSL1, OXA1L, DUT, TRAP1, MDH1, ATAD3A, COA6, TKT, HSD17B10, DNM1L, GRPEL2, PDF, GAPDH, NDUFS3, DHX30, MRPL13, LONP1, MCAT, COX7A2L, ACLY, GSTO1, FLAD1, PYCR1, ACAA1, SAR1A, CS, SFXN4, GRHPR

Column: JCB_202305087_TableS1.xlsx-STOML2-CLPB_dKO_Proteomics-Gene_names
Genes (520): PRDX3, GOT2, ATP5PO, NIPSNAP3A, CPT2, NDUFA13, SOD2, ACAA1, NLRX1, MRPL58, MRPL11, NDUFS2, QRSL1, ACSS1, DTYMK, VARS2, GATC, ACAA2, GSTK1, SDHB, NDUFA8, LAP3, MAVS, TIMM44, POLRMT, MRPL4, MACROD1, SPG7, CHCHD3, DAP3, FAHD1, BOLA3, MRPS31, NDUFV2, COX17, HAX1, MPV17, AKAP1, DNM1L, MRPL53, MRPS24, SARS2, CKMT1A, MRPS9, ETFB, DIABLO, AIFM1, PDHB, ME2, PYCR2, ATP5PD, LIG3, DNAJA3, ECHS1, MIX23, APEX1, TMEM126A, MFN1, CARS2, TFAM, THNSL1, GFM2, BCKDHB, C1QBP, YARS2, HCCS, AGK, MCCC2, MFF, HSPA9, ELAC2, PPP1CC, PUS1, LETM1, TXN2, CISD1, MRPL50, HSDL2, FASN, PAICS, YRDC, MT-CO2, BCKDHA, UQCR10, PMPCB, NDUFAF4, ATP5PB, TIMM50, MRPS18B, SHMT2, CYCS, UQCRH, BCS1L, MRPL38, GTPBP10, PMPCA, MRPL42, TOMM70, HK2, AFG3L2, PISD, NDUFA7, MT-ND1, MCAT, SUPV3L1, MRPL19, KIF5B, PGAM5, ECI1, COX5A, RDH13, TOMM20, SLC25A24, LARS2, DARS2, TIMM13, PXMP2, CYB5R3, SLC25A1, ALDH2, TOP1, MRPL14, CPOX, MRPL27, TBC1D15, OCIAD1, ACOT9, FASTKD2, ABCD3, TIMM9, TIMCC, NME4, TACO1, SFXN4, COXFA4, NDUFA11, DHX30, MARCHF1, MRPS23, HSD17B8, SLC25A3, MTCH1, MRPS35, CAT, YME1L1, MRPL40, VWA8, ETFA, RAB5C, PPIF, NDUFB10, MRPL21, ARMC10, SLC25A4, ALDH7A1, MRPL41, MCL1, MRPS5, GCDH, MT-ND5, AASS, FTH1, NDUFA9, ATP5MF, SLC25A6, PABPN1, NDUFS1, NDUFS8, COQ6, SMDT1, TOMM22, SFXN1, SLC25A22, CLPP, GRPEL1, POLG, DHODH, ECH1, PTGES2, MCU, HAGH, SLIRP, HADHA, NDUFAB1, RTN4IP1, COQ8A, TAMM41, ACSL1, TPI1, ACSL4, HSPD1, FDXR, BCAT2, OCIAD2, AK2, ATPAF1, NDUFA6, GPX1, RHOT2, VAPB, MARCHF2, OXCT1, AGPAT5, MRPS27, COX5B, SLC25A10, TMBIM6, COQ8B, MRPS30, PAM16, UQCRC2, SAR1B, NUBPL, SDHA, MPC2, UQCRC1, HIBCH, GLDC, MRPL9, HADH, PHB1, MRPS7, NFU1, ARG2, NDUFB7, DBT, ALDH6A1, UQCC1, GFM1, TIMM23, PPA2, NDUFS3, IARS2, BID, MGST3, ATP5F1A, COASY, ALDH5A1, SYNJ2BP, NDUFS5, SAR1A, HK1, BPHL, ACAD9, TIMM10, CANX, NSUN2, ALDH1B1, FKBP10, LYRM7, MPC1, MICU1, CCDC51, MRPS2, HSD17B10, VPS13A, LRPPRC, PDK3, MDH2, SSBP1, MRPL13, PCCA, LONP1, DHRS4, TUFM, SLC25A13, TIMM17B, MRPL55, GPD2, UQCRB, GOLPH3, NDUFB9, NAXE, NDUFA2, COA6, DLST, ATAD1, AK3, MRPL49, ACAT1, ATP5PF, PRKCD, NDUFB6, NDUFAF7, MRPS17, DHTKD1, NFS1, SPTLC2, SCO1, HINT2, TRMU, ATAD3A, IBA57, DNAJC19, EFHD1, PRDX2, MARS2, MRRF, NDUFA10, NDUFS6, SND1, FAM162A, NT5DC2, MRPS25, ATP5ME, GUK1, IDI1, MRPL17, HDHD5, SUCLG2, FLAD1, MRPL3, FASTKD4, SCO2, LYRM2, COX6C, MRPS14, MRPS16, KARS1, MRM3, MTHFD1L, PITRM1, MRPS34, ATP5F1D, RDH11, FASTKD5, COQ9, GLRX5, PRXL2A, IDH2, TMEM205, UQCRQ, GADD45GIP1, SUCLG1, NIPSNAP1, CAD, ERAL1, ATP5F1C, HSD17B4, AARS2, DNAJC11, TSFM, MTPAP, PRORP, NDUFV3, GLS, RDH14, MRPL12, ACO2, MRPS33, ACADM, MMAB, SAMM50, FECH, GAPDH, RAB35, OPA1, MMUT, MRPS22, VDAC3, IVD, MECR, TKT, GSR, NDUFB1, MRPS28, OAT, PABPC1, MT-CO3, CISD2, DLD, MTCH2, NDUFAF3, HIBADH, ABHD10, CMC2, COX6B1, FH, BAX, COA7, COMT, GRSF1, MRPL47, COX7A2, SUCLA2, KGD4, TST, MT-ND4, SLC25A12, NDUFV1, TOMM40, MRPL37, MRPS18A, MFN2, MRPL34, MRPL43, NDUFB11, MPST, ABCB10, IDH3A, PTRH2, MTHFD2, MRPL39, OXA1L, EXD2, PHB2, MTX2, SCP2, NDUFB3, CYB5B, MRPS6, TXNRD2, DLAT, DHRS7B, SLC25A11, PCK2, HSDL1, ALDH4A1, ACADVL, MICU2, FKBP8, NDUFB8, FIS1, ALDH9A1, CHCHD4, BCL2L13, NDUFA3, POLDIP2, HSPE1, GPI, CRYZ, ATP5F1B, ALDH3A2, STAT3, TARS2, APOO, MRPL24, ACSF3, NDUFA5, IDH3G, COX6A1, TRAP1, ETFDH, VDAC1, MRPL15, NNT, STOML2, MRPL44, GPT2, SDHC, PTCD3, TIMMDC1, DDX28, NDUFAF2, SLC25A5, ACADSB, IDH3B, CS, ATIC, OGDH, TDRKH, TIMM8B, AK4, ISCU, PDHA1, MALSU1, PDHX, PRDX6, LDHB, ATAD3B, COX4I1, PNPT1, MT-ATP8, MICOS13, ATP5MK, MDH1, SARM1, MGME1, TMX1, HADHB, NADK2, HTATIP2, ARMCX3, PYCR1, TIMM8A, FXN, MRPL48, RAB7A, MRPL16, PKM, ALDH18A1, TRMT10C, NUDT19, PARK7, GHITM, DCXR, ACLY, HMGCL, LYPLA1, ECI2, PRDX5, MRPL46, CBR1, IMMT, ABCB7, COA3, FDX1, CLPX, MIPEP, MTX1, COX15, PRDX4, HARS2, NIPSNAP2, VDAC2, MRPL10, SLC25A19, L2HGDH, RMDN3, MRPL28

Column: JCB_202305087_TableS2.xlsx-CLPB_KO_-HS_Pellet-Gene_names
Genes (294): ACOT7, CLPX, TFB1M, SFXN1, FKBP8, HSDL2, HAX1, ATAD3B, PAICS, FLAD1, NDUFS3, SAMM50, RAB11B, RCN2, NTHL1, SLC25A1, MCAT, HSPA8, RAI14, OXCT1, RPL3, DNAJA3, STAT3, MRPS27, LETM1, APEX1, RPL30, RAB35, MRPL19, SLC25A13, YWHAQ, MRPS35, HSPA5, CS, SLIRP, MTHFD1, SLC25A3, PPIB, EXD2, CLTC, RPL15, TRAP1, NDUFA9, SLC25A5, RHOT2, TOMM40, ATP5MF, P4HA1, SCO2, VARS1, MDH2, GRSF1, RPS15A, GJA1, DHX30, ABCE1, BAG2, TIMM13, ACTN1, SLC25A22, ABCB7, PYCR1, HADHB, PGAM5, LIG3, MRPL13, NDUFS2, ACOT9, AGK, PITRM1, PTPN11, VIM, DNMT3A, COASY, DNMT1, HYOU1, TIMM23, RPS9, ECH1, OAT, PHB2, CANX, UBA1, PDK3, FECH, PRDX4, TYMS, ACLY, HSPD1, ACSL4, TRMT10C, MRPL38, MRPL34, MTCH2, AIFM1, PTCD3, OCIAD1, ACAT1, SND1, SLC25A4, SDHA, RPS18, PGK1, MTHFD2, PCMT1, COX4I1, APTX, FASTKD4, TIMM21, AARS2, SRBD1, GLS, MRPL20, TUBB, RPL18A, PHB1, LONP1, AK2, TFAM, TIMM50, PLS3, BPNT1, SLC25A11, IMMT, MRPS26, MT-CO2, LACTB, KARS1, EEF1G, RPS14, RPL6, ATP5PO, ABCD3, ATP5PB, OGDH, BSG, PTRH2, MYH9, RACK1, MRPS34, SLC25A6, EPRS1, MYH10, DAP3, RHOA, GFM1, CKMT1A, NDUFA13, OPA1, LRPPRC, IARS2, MTHFD1L, PRDX6, NT5DC2, RPS8, SUCLG1, GAPDH, MTPAP, NUDT19, IDH3B, SUPV3L1, PNPT1, ME2, MICU1, C1QBP, ATP5F1A, PPOX, MRPL12, DLD, ATP5F1C, SCO1, NDUFS1, PRDX3, VDAC2, HSP90B1, PRDX1, NDUFAF4, MRPS2, MRPL41, ETFB, AP2M1, PPP1CC, RPL34, DLAT, MRM3, AK4, ECI2, COQ8A, ACSL3, FKBP4, MRPS6, RPL8, MRPS17, ATPAF1, NIPSNAP1, FHL1, AFG3L2, DNAJA1, NME2, SSBP1, TPI1, ECHDC1, STOML2, MRPL16, CNP, SRC, YWHAE, NDUFA6, CYB5R3, HSP90AB1, HSPE1, ATP5F1B, VDAC1, CALR, CDK1, NDUFA8, ECHS1, YWHAZ, LRRC59, MAPK1, ALDH18A1, YME1L1, MRPL11, RPS3, PDHB, MRPL45, DARS2, RPSA, MRPL39, MRPL49, HDHD5, PPIF, TSFM, CLIC4, IDH3A, RPL35A, MRPL15, MRPS31, MRPL3, HNRNPK, NOP9, NOL7, POLRMT, ATP5MK, SUCLA2, ATIC, RUVBL2, MRPS22, TFRC, VWA8, P4HB, PKM, HSPA9, RPL10A, ATP6V1A, ETFA, HADH, DLST, OGT, AP2B1, RPN2, HADHA, TIMM44, CTPS2, VDAC3, ALDH3A2, FEN1, GOT2, PARP1, PDIA3, NIPSNAP2, ENO1, HK1, PDHA1, HSD17B10, DNM1L, TUFM, PYCR2, MRPL23, PRDX2, NNT, YARS2, MRPL28, MRPL21, ATAD3A, MRPS7, TEFM, PMPCA, SHMT2, MRPS9, RPL10, RMDN3, RPL5, SLC25A10

Column: JCB_202305087_TableS2.xlsx-CLPB_KO_-_HS_Sup-Gene_names
Genes (630): FHL1, PTPN11, MT-CO1, NDUFAF6, MDH2, PGK1, OPA1, SPART, XPNPEP3, SLC25A12, CYB5B, SLC25A15, ALDH4A1, ABCB10, RHOT1, DUT, NDUFA2, MRPL14, RPS14, YRDC, SUCLG1, SLC25A19, ATP5MF, CKMT1A, COQ5, NT5DC2, COX15, NIPSNAP2, BRI3BP, SND1, DHRS7B, TIMM23, GAPDH, ATP5MK, DBT, WARS2, EPRS1, DHRS7, MPC2, DNM1L, FASTKD4, LAMC1, MTHFD1, DNAJC19, OGDH, COMT, FAM162A, C8orf82, SLC25A11, GFM1, AFG3L2, MRPL39, FEN1, MRPL27, MRPS11, OXCT1, YME1L1, ATP5F1D, AP2B1, MRPL47, LARS2, LRPPRC, SLC25A21, DNAJA1, BAG2, IMMT, RAI14, ATPAF1, P4HA1, SLIRP, STOML2, ATAD1, RPS9, CNP, ASAH1, MGST1, ECHS1, SLC25A22, ECI2, MRPS34, CCDC51, TXN2, ABCB7, SCO2, SPTLC2, EARS2, TPP1, ETFDH, MRPL23, STAT3, NFS1, BAX, PCK2, ACADM, MRPL43, RPN2, MRS2, CLTC, MRPL19, SAMM50, UQCRC1, PAICS, RACK1, MRPL13, HSPA9, SDHC, NDUFAF3, COA1, UQCRH, CDIPT, ABHD10, MRPL44, IDH3B, COXFA4, YIF1B, TACO1, ATP5ME, HSD17B10, RPL5, TIMM44, ACSF3, MRPL17, TUBB, VARS1, ACSL3, MRPS2, ATP5PD, RPL3, L2HGDH, MTCH1, POLRMT, RPL35A, SLC27A2, MRPS22, SHMT2, SLC25A5, MRPS9, MTFP1, UQCRQ, SMIM12, SLC25A1, ACOT13, RIDA, CANX, TOMM40, PC, TRAP1, LIG3, ACAA1, PLGRKT, HSP90B1, MAPK1, PPIB, NDUFS1, HARS2, TMEM11, SFXN4, MIMS1, EMC8, MRPS6, PPIF, HDHD5, TMX2, PHB2, ALDH5A1, HIBCH, C1QBP, NDUFA5, GRPEL1, IDH3A, TIMM17B, MRPS24, MRPL4, PSEN1, MRPL40, ALDH18A1, ACBD3, TMTC3, DHTKD1, ACOT9, LAP3, ACAA2, TMEM65, MRPL1, PITRM1, FH, AGK, TOMM70, OCIAD2, RHOT2, ROMO1, SFXN1, PTPMT1, TFRC, NDUFAF1, PYCR1, LYPLA1, NDUFS7, SLC25A32, ECI1, MRPL51, FTH1, NAXE, LMAN1, CALR, SLC35E1, MRPL48, KARS1, RDH14, ACAT1, PPP1CC, NDUFB3, MRPL12, APOO, ATAD3B, RPSA, NDUFA13, HK2, ACAD9, MT-ND1, ACSL4, ABCD3, AK3, VAT1, ATP5MG, AP2M1, RHOA, SDHA, MRPS26, SLC25A6, OAT, NDUFB4, ACTN1, RDH13, GRSF1, FLAD1, PDK3, CLIC4, MAVS, TRMT10C, SPRYD4, AIFM1, DNMT1, MUL1, PGAM5, YWHAQ, RPL6, LETM1, COX11, ATP6V1A, NME2, YWHAE, NDUFS3, PDHB, ARMC10, TDRKH, HSPA5, SARM1, RMND1, PRDX3, MYO19, TXNRD2, GCSH, MARCHF2, RPS3, TARS2, PRDX2, ARG2, COX4I1, SCP2, CYB5R3, COQ8A, DLST, MRPL37, KIAA2013, SPCS2, ATP5F1C, MPV17L2, NDUFB9, ECHDC1, MCU, RPL30, GCDH, BSG, PCMT1, SARS2, RARS2, HK1, CS, VIM, MT-CO2, PDK1, FECH, NDUFS2, SUCLA2, POLDIP2, NDUFA9, PRDX5, TST, NDUFB5, RPS15A, GOLPH3, GPT2, SDHB, COX5B, NDUFAF4, MRPL11, RPS18, CDK1, FASTKD5, ATIC, ATP5PB, PYCR2, SLC25A13, DNAJC11, ALDH9A1, MRPL22, CLPP, NME3, BPHL, FDX1, COA7, GLRX5, CPT2, ALDH6A1, DCXR, COX6C, MRPL15, MCAT, MRPL38, VDAC2, MRPL16, MTPAP, ALDH7A1, PKM, COX6B1, MRPS7, SLC25A24, RMDN3, DAP3, ACSL1, ASS1, AK2, ENO1, NDUFS6, MICU2, MYH9, HAX1, PRDX1, COA6, TIMM50, NDUFA11, GCAT, YARS2, SLC25A3, NME4, RPUSD3, MRPL58, MRPL49, PARK7, TAMM41, GOT2, BCAT2, PPA2, LRRC59, MRPS16, MTCH2, PARP1, HIGD1A, HNRNPK, TMEM70, ABHD11, RAB11B, SLC25A10, NDUFAF2, SPG7, VDAC3, PUS1, TOMM22, MARCHF5, MTHFD2, BPNT1, ACADSB, NDUFA10, TMEM14C, MCCC2, PMPCA, ACADVL, MRPL3, TM9SF4, MPC1, HIBADH, RMDN1, MRPS30, ENDOG, PMPCB, MTX1, NDUFB8, MICU1, TIMM13, CHCHD4, LONP1, GSR, HACL2, KGD4, NDUFS4, MRPL53, ALDH1B1, PTCD3, NDUFAF7, GHITM, MGST3, ATP5F1A, HSPA8, ACOT1, EEF1G, BCKDHA, PNPT1, MRPS31, RAB35, CYC1, PLS3, TFAM, MACROD1, POR, NADK2, FKBP4, TOMM34, OGT, RUVBL2, PHB1, MRPL45, MYH10, SUCLG2, BNIP1, GSTK1, SYNJ2BP, DNAJC5, HADH, GLS, BCKDHB, ARMC1, DHODH, PDE12, CRYZ, TRABD, HSPD1, KRAS, RCN2, TSFM, ATP5F1B, MTIF2, MRPL21, NDUFB7, ALDH2, P4HB, HSDL2, SCCPDH, SMDT1, MRPL2, MRPL9, OXA1L, UQCR10, OCIAD1, MRPS33, MRPL10, MRPS18A, RPL34, PSMB3, HADHA, COMTD1, MRPS35, TMEM126A, TIMM21, COQ9, FKBP10, SUPV3L1, TOMM20, PRDX6, MRPS25, PRDX4, ABCE1, ACLY, RPL10, BCS1L, EMC2, IDH2, YWHAZ, SCO1, UQCRC2, HTRA2, MRPL24, DARS2, TIMM29, ELAC2, IBA57, MT-ND4, MIPEP, MMUT, TXNDC12, SOD2, TPI1, GTPBP10, PPOX, TUFM, MRPS17, PDHA1, ABCF2, MRPL34, PGRMC2, SSBP1, ETFB, ETFA, GRPEL2, DNAJA3, MRPL41, MTX2, TIMMDC1, MRPS28, VWA8, UQCC1, SLC25A4, ECSIT, TIMM22, GPD2, ECH1, NDUFV2, ISOC2, MLEC, PTGES2, RPL18A, ME2, CYB5R1, AGPAT5, NDUFB10, MRPS21, CHCHD3, ATP5IF1, NDUFA12, MRPL28, FASTKD2, DHX30, MRPS23, HCCS, FIS1, DLD, NDUFB6, GADD45GIP1, MRPS18B, FDXR, UQCRB, IVD, PDIA3, CYCS, SH3GLB1, NDUFA8, CLPX, HSDL1, MRPL30, MRPL32, ACOT7, NDUFV1, RPS8, VDAC1, MRPL20, MARCHF1, UQCC2, IARS2, PDHX, PIN4, NDUFA7, AARS2, MT-ND5, COX5A, NIPSNAP1, AKAP1, RPL8, MRPS12, NIPSNAP3A, ATP5PO, AK4, NNT, GUK1, LSS, PRXL2A, RPL10A, MRPS5, CARS2, CISD2, MFF, NUDT19, NDUFS8, HIGD2A, MMAB, DCAKD, MRPL46, CPOX, HYOU1, PRORP, MRPS27, FAHD1, FKBP8, PTRH2, MRRF, COASY, FKBP11, UBA1, NDUFA6, MRPL55, APEX1, MTX3, ACSS1, TYMS, AASS, ACO2, HSP90AB1, MFN2, ATAD3A, NDUFS5, MOGS, IDH3G, ALDH3A2, MTHFD1L, APOOL, SOD1, HSPE1, RPL15, HADHB, DLAT, CISD1

Column: JCB_202305087_TableS2.xlsx-CLPB_KO_HS_Pellet-Gene_names
Genes (323): MRPS17, OCIAD1, SUCLG1, SLC25A5, MTPAP, ALDH3A2, IDH3B, LIG3, VDAC3, ATAD3B, ECH1, CPT2, GPX1, TOMM22, ATP5F1B, MRPS23, FAHD1, PPIF, POLDIP2, MRPL24, LONP1, MTCH2, DNMT3A, AGK, HTRA2, NUDT19, IDH3G, MRPL40, ECI1, HADHB, ECI2, GHITM, MRPL43, FKBP8, MRPS15, SCO2, AK2, NDUFA5, SRC, ALDH5A1, HSPE1, HAX1, MRPL22, SOD2, MGST3, MRPS25, MRPS34, GPD2, MRPL23, MTHFD1L, DAP3, TFB1M, RHOT2, MMUT, MDH2, GFM1, LRRC59, TIMM50, FDXR, MRPL9, HSD17B10, LRPPRC, PARP1, GUK1, MICU2, SUCLA2, DNMT1, MICU1, CLPX, GJA1, C1QBP, SFXN4, ACLY, NDUFAF7, SLC25A1, COX15, COX4I1, HADH, PDHA1, AARS2, DARS2, PRDX3, ATP5F1A, GRSF1, PHB1, SLC25A13, NDUFA6, RUVBL2, PARK7, MCAT, ETFB, ACOT9, CS, UQCC2, ATP5MF, MRPL11, OPA1, MRPS22, MRPL39, ATPAF1, MCCC2, MRPS5, MTCH1, SFXN1, MRPS9, HADHA, MRPL50, SLC25A19, MRPL46, CLIC4, MRPL45, MRPS12, PMPCB, GSTK1, NIPSNAP1, NIPSNAP2, OAT, MRPS21, NDUFA10, DDX28, ABCB10, ELAC2, YME1L1, NDUFA9, NDUFAF4, VWA8, DNAJA3, GLS, ATP5PB, RHOT1, MRPL4, COQ8A, PDHB, TEFM, MTHFD2, STOML2, CEP89, CKMT1A, PTCD3, PDHX, ATP5F1D, LACTB, AIFM1, TIMM13, NDUFAF1, MRM3, FKBP4, ACADVL, NFS1, MT-CO2, FASTKD4, SCP2, IARS2, ACO2, NDUFS3, ATAD3A, MGME1, NADK2, TOMM40, OGDH, MRPS18B, ACAT1, FASTKD2, ACAA2, SLC25A10, PGAM5, ETFA, DCXR, MRPL47, MRPS35, OXCT1, MRPL17, TIMM44, SDHA, NDUFV1, ATP5PD, COX5A, MRPL3, MRPS6, GOT2, ACAD9, TRMT10C, GADD45GIP1, ATP5MG, MRPL10, VDAC1, PMPCA, MTX2, FEN1, DLD, SLC25A3, NDUFA13, PTPMT1, MRPL44, AFG3L2, P4HB, CALR, MRPL1, DBT, NNT, MRPL49, PNPT1, MRPL13, RPUSD3, DNAJC11, ACADM, PUSL1, FH, MRPL2, FECH, GRPEL1, PHB2, SLC25A11, PDK1, IMMT, HNRNPK, SLC25A4, IDH2, AK3, MRPS30, SHMT2, PUS1, TSFM, SLC25A6, DLAT, MRPL37, DNM1L, RPS3, CYC1, MRPS27, ALDH18A1, MRPL38, DHX30, MAVS, TFAM, MRPS10, CYB5R3, TUFM, SAMM50, ECHS1, MRPL21, HDHD5, HARS2, RAB35, UQCR10, RCN2, YRDC, PAICS, MRPS14, HSPA9, UQCRB, TARS2, PRDX5, POLRMT, NT5DC2, UBA1, TST, SSBP1, CLPP, NDUFA8, PTCD1, YARS2, MRPL55, COX5B, COX7A2, VDAC2, PNKP, MRPS7, ATP5PO, TRAP1, ME2, TYMS, CDK1, DNAJC19, MRPL12, MRPL16, CPOX, MYH9, SCO1, MRPS2, DLST, RMDN3, PYCR1, PRDX4, CNP, TOMM70, MRPS28, APEX1, MRPL15, MRPS16, MRPL28, PYCR2, IDH3A, SLIRP, TIMM21, ECSIT, ALDH1B1, UQCRC1, PDK3, MRPS26, SARS2, CHCHD3, MTX1, UQCRC2, MRPS31, NDUFS1, HSPD1, ATP5F1C, ECHDC1, MRPL54, MRPL20, KARS1, LETM1, MRPL19, NDUFS7, SUPV3L1, PITRM1, ABHD10, NDUFS2, STX17, ALDH2, MRPL41, MRPL18
